Paper: PMC7492989
Gene lists read by software from the paper's tables and supplementary files (Rummagene). Names were converted to human gene symbols, whatever the organism studied; row order is not kept.

Column: mmc6.xlsx-Table_S5-Unnamed_1
Caption: among heart, lungs, liver, adrenal gland, kidney, hypothalamus, brain stem, and cerebellum. See also **Table S5**  Table S5. The Tissue-Specific Distribution of Different Regulatory Logics for the same Target Genes, Related to Figure 4(A) The tissue-specific relational distribution of different groups of target genes under the regulatory TF logic (ARNTL.&.PER1) and (B) the tissue-specific relational distribution of different groups of target genes under the regulatory TF logic (CRY1.>.PER2) (HT: Hypothalamus; CB: Cerebellum; BS: Brain stem; AG: Adrenal gland)
Genes (10): SDAD1, NUDT16L1, SRI, HNRNPH3, BTRC, MCFD2, PTP4A2, VKORC1, RARS1, IFRD2

Column: mmc6.xlsx-Table_S5-Unnamed_2
Genes (48): LMNB1, ADI1, PER1, TRAF2, BNIP3, WDR70, GPR155, MTMR6, STX2, APOC3, NSUN7, TBCB, CYP2W1, GPSM2, RBM44, EARS2, HMBS, IL4R, CCNY, GOLPH3L, ITGA2B, FBXO31, ZFTRAF1, EGFL7, FAM3C, DONSON, RREB1, AURKAIP1, PWWP2A, RNASEH2B, PPFIBP1, C4B, CREBL2, ARTN, SPECC1, PSMA4, AUH, ARF1, DNM3, MXD1, SNX33, BSN, DTX4, RTP1, LRRC8D, TNFRSF18, DNAI7, NFIL3

Column: mmc6.xlsx-Table_S5-Unnamed_3
Genes (23): EIF4H, ATG14, ARHGAP32, GLYCTK, DONSON, EEIG1, POLM, MRPL27, ACMSD, CHAT, CYP1A1, SMTN, RNF141, MRPS10, TRIB1, BAHCC1, BTRC, TSC22D3, CTNNB1, AQP4, LMNB2, ALKBH5, MAGI1

Column: mmc6.xlsx-Table_S5-Unnamed_4
Genes (20): PER3, INSIG1, HINFP, PDE4A, RBM47, TBC1D10B, HECA, ATXN2L, FAM3D, TIFA, IFI30, ALDH3A1, PLEKHH3, USP53, TBATA, EDN3, CRY1, SORT1, ERRFI1, FXR2

Column: mmc6.xlsx-Table_S5-Unnamed_5
Genes (63): MLYCD, RHOBTB3, PDE7B, NMT2, CDCP1, AGPAT5, PARM1, MARVELD2, UGP2, LYST, JUND, PHLDB1, LRRC8D, DNAJC22, DERL3, AQP4, CARM1, MRGPRG, ERP27, FNTB, OSBPL3, ASB4, CIBAR2, ATP8B1, PGLYRP2, CALHM6, GTF2I, TBATA, ITGA11, TOR1A, ORM2, SLC12A4, CABP4, APOC3, SNAI1, MATN4, CTNNA3, UNC119, VPS13D, MBLAC1, IER3, TAPBP, DNPEP, CEMIP2, HDGF, DYNC1LI1, DUSP7, LRP6, FANCF, SLC7A6, SMAD7, HAUS8, TMEM184A, CYCS, VCAM1, PPARD, NHP2, OTOF, CHSY3, SYT17, TBKBP1, SBNO2, FSTL3

Column: mmc6.xlsx-Table_S5-Unnamed_6
Genes (23): MTMR6, USP2, ADAMTS1, CTSL, EBPL, DPY19L3, TMEM212, MAST4, GNE, DAPK1, NPHP3, MAN2B2, IER3, KDM6B, CBL, ARTN, RSBN1, MTPN, HSPA13, ADI1, RHBDD2, TIFA, DTX2

Column: mmc6.xlsx-Table_S5-Unnamed_7
Genes (41): SH3BGRL2, TXNDC16, LIMK1, LPIN1, GLUL, ZFP36L1, PLEKHA8, ERLIN1, HTRA3, HYAL1, CDS2, TBATA, PUS7L, PHF1, APCS, SLC25A33, PTP4A1, MMAA, MAU2, NBEAL2, C1QTNF6, NHLRC2, USP53, DOCK9, RYK, CEMIP2, GTF2IRD1, TEAD4, IER2, DPY19L3, SPSB1, LPCAT3, PHLDB2, CADM4, EPN2, USP2, MSRA, NIBAN2, RNF144A, ZFP90, RAB6B

Column: mmc6.xlsx-Table_S5-Unnamed_8
Genes (56): PRR14, SLC24A3, AMIGO3, AACS, IGFBP4, KLHL29, TSPAN9, FOXP1, ERI1, APRT, ARID3A, NAMPT, CYS1, USP2, CTH, ALDH3A2, FHIP1A, TELO2, PDGFRL, CCNE2, FAM20C, MAGI1, TMEM182, NR1D1, JUNB, NIBAN2, SLC37A4, EIF2S1, ARRDC1, ZBTB39, DHRS7, PMPCA, RBFOX2, CUX1, GNS, INMT, CAMK1D, SLC7A5, TERT, TMEM184A, DIS3, RAB4A, TMED1, CENPM, ASPH, CYP51A1, PHF1, WDR81, MCL1, CBFA2T2, SLC16A12, SASH1, NUDT16L1, LRRC8D, SEC31A, METAP1D

Column: mmc6.xlsx-Table_S5-Unnamed_9
Genes (50): GALK1, TSPAN9, NEU1, EEPD1, TMEM17, TBC1D24, MPZL1, IFFO2, PER1, FBRSL1, RP9, CLVS1, PLK3, PIK3C2G, PDE9A, TMEM53, IGFBP5, ARHGAP12, PLXNB1, TPST1, PAQR9, DDC, IL17RD, RABGGTA, SPNS1, TNS1, CDK20, LDLRAD1, FAM3D, ISYNA1, PKP4, PITRM1, MPP7, PSMB7, GPATCH4, LRRC32, NAT8, LRRC8D, ZFP90, DHCR24, CCDC142, BNIP3, RAB32, RASL11B, CDC42EP1, TEAD4, ZC3H12D, BLVRB, FIGN, GADD45G

Column: mmc6.xlsx-Table_S5-Unnamed_10
Genes (31): LIPT1, PPP1R15B, GSTA4, MMD2, SUMO3, SIDT2, LRP1, RD3, FBXL22, CCDC57, NUP50, KDM5C, NOSTRIN, NPM2, PPFIBP1, GOLGA5, REEP4, KATNA1, HAUS8, SLC35F5, MKNK1, RAB3GAP2, ARHGEF26, REEP3, RAB4B, BARD1, DNAJC16, HERPUD2, MAMDC2, AGPAT5, KIF21A

Column: mmc6.xlsx-Table_S5-Unnamed_11
Genes (32): MED23, SASH1, RSBN1, TFIP11, TTLL5, CDK13, MADD, NINJ1, ATN1, HOGA1, ACAP2, HYLS1, VAMP1, PPP2CA, GPATCH4, GNRH1, ADPGK, FGG, RARS1, MSL2, NFAM1, KPNA3, LZTFL1, PREX1, RBFOX3, KLHL25, NDRG1, ZHX2, WWP1, CLDN11, SYT17, GCLM
